Paper: PMC10981939 (part 2 of 2)
Source: Rummagene, which extracts columns of genes from supplementary tables. Genes are given as human symbols even where the study used another organism, and not in the table's order.

Column: NIHMS1974258-supplement-Supplementary_tables.xlsx-ST3_Preparation_Spin-GeneSymbol
Genes (1012): A2M AARS1 AASS ABAT ABCE1 ABCF1 ABHD14B ABRACL ACAA2 ACAD9 ACADL ACADM ACADS ACADSB ACADVL ACAT1 ACLY ACO2 ACP1 ACSL1 ACTB ACTG2 ACTN4 ACTR2 ADAMTS3 ADH1B ADH5 ADK ADRM1 ADSL ADSS2 AFG3L2 AGL AHCY AHSA1 AIFM1 AIMP1 AK2 AKR1A1 AKR1B1 AKR1B10 AKR1C2 AKR1C8 AKR7A2 AKT2 ALB ALDH16A1 ALDH18A1 ALDH2 ALDH3A2 ALDH6A1 ALDH7A1 ALDH9A1 ALDOA ALDOC ALG8 ALOX15B ALOXE3 AMDHD1 AMT ANP32A ANP32B ANP32E ANXA1 ANXA3 ANXA4 ANXA5 ANXA7 AOX1 AP1B1 AP1G1 AP2B1 AP2M1 APEX1 APOB APOOL ARCN1 ARF1 ARHGDIA ARL3 ARL6IP5 ARL8B ARMC3 ARPC1A ARPC2 ARPC5 ASL ATAD3B ATIC ATL3 ATOX1 ATP1A1 ATP5F1A ATP5F1B ATP5F1C ATP5F1D ATP5F1E ATP5IF1 ATP5MC2 ATP5MF ATP5MG ATP5MJ ATP5MK ATP5PB ATP5PD ATP5PO ATP6V1A ATP6V1B2 ATP6V1H BAG6 BCAP31 BDH2 BHMT BKGD BOLA2B BPNT1 BSG BTF3 BTF3L4 BZW1 C1QBP C2orf76 CAB39L CAD CALM1 CALR CAMK2B CAND1 CAP1 CAPN1 CAPN2 CAPN8 CAPNS1 CAPZA1 CAPZA2 CAPZB CARHSP1 CARS1 CAT CBR1 CCDC25 CCT2 CCT3 CCT4 CCT5 CCT6A CCT7 CCT8 CDC37 CDC42 CDV3 CFL1 CHMP1A CIAPIN1 CIRBP CISD1 CKB CKM CLIC1 CLINT1 CLNS1A CLTB CLTC CMPK1 CNDP2 COPA COPB1 COPB2 COPG1 COPG2 COPS2 COPZ1 COQ6 CORO1C COTL1 COX4I2 COXFA4 CPNE1 CPNE3 CPT2 CRAT CRYZL1 CS CSDE1 CSE1L CSNK2A1 CSRP2 CSTB CTPS1 CTSC CTTN CUL3 CUL9 CYB5R3 CYC1 CYCS CYP2E1 CZIB DAO DAPL1 DARS1 DBI DBNL DBT DCLRE1A DCPH1 DCTN1 DCTN2 DDAH1 DDB1 DDOST DDT DDX1 DDX20 DDX39B DDX3X DDX4 DDX6 DECR2 DENR DHDH DHFR DHTKD1 DHX9 DLAT DLD DLGAP5 DLST DNA2 DNAJA2 DNAJB11 DNM1L DNMT1 DNPEP DPCD DPP3 DRG2 DTYMK DUT DYNC1H1 DYNC1I2 DYNLL1 DYNLL2 ECH1 ECHS1 ECI1 ECPAS EDN3 EEF1A1 EEF1B2 EEF1D EEF1G EEF2 EFTUD2 EHD4 EIF1AX EIF2A EIF2B1 EIF2B4 EIF2B5 EIF2S1 EIF2S2 EIF2S3 EIF3A EIF3B EIF3CL EIF3D EIF3G EIF3H EIF3I EIF3L EIF4A1 EIF4A3 EIF4B EIF4E EIF4E3 EIF4EBP2 EIF4ENIF1 EIF4G1 EIF4H EIF5A EIF5B EIF6 ELP2 EMC1 EML2 EML4 ENDOU ENO1 EPRS1 ERLIN2 ERO1A ESD ESPL1 ETF1 ETFA ETFB ETFDH ETHE1 FABP4 FAM162A FARSA FARSB FASTKD2 FAU FCGBP FDXR FECH FEN1 FH FKBP10 FKBP1A FKBP2 FKBP3 FKBP4 FLNA FLNB FLNC FNTA FSCN1 FTCD FTH1 FUBP1 FUCA1 FUS G3BP1 G6PD GALE GALM GAMT GANAB GAPDH GARS1 GART GBE1 GBP1 GCA GCN1 GDI2 GET3 GLO1 GLOD4 GLOD5 GLRX GLRX3 GLRX5 GLUD1 GMDS GMFB GMPS GNAL GNL1 GNPDA1 GOT1 GOT2 GPD1 GPI GPX1 GPX4 GPX7 GRB2 GRHPR GSN GSTA1 GSTM1 GSTO1 GSTT1 GTPBP6 GYG1 GYS1 H1-8 H2AX H3C15 H6PD HABP4 HACL1 HADH HADHA HADHB HARS1 HAT1 HBZ HDAC10 HDLBP HEXB HIBADH HIBCH HINT1 HMBS HMGB2 HMGB3 HNRNPA0 HNRNPA1 HNRNPAB HNRNPD HNRNPDL HNRNPK HPCAL1 HPF1 HPGDS HSD17B10 HSD17B4 HSD17B6 HSDL2 HSP90AB1 HSP90B1 HSPA14 HSPA4 HSPA5 HSPA8 HSPA9 HSPD1 HSPE1 HUWE1 HYOU1 IARS1 IARS2 IDE IDH1 IDH2 IDH3A IDH3B IDH3G IDI1 IGF2BP3 IKZF4 ILF2 IMMT IMPDH1 IPO5 IPO7 IPO9 ITLN2 ITPR1 IVD JPT1 KARS1 KIF15 KIF20A KIF5B KPNA2 KPNA3 KPNA6 KPNB1 KRT1 KRT10 KRT18 KRT19 KRT2 KRT5 KRT9 L2HGDH LAP3 LARS1 LBH LDHA LDHB LGALS3 LIG1 LOC102724023 LONP1 LRPPRC LRRC40 LSM2 LSM6 LSR LTA4H LTF LYPLA1 LYPLA2 MAP2K1 MAP4 MAPK1 MAPRE1 MARS1 MCCC1 MCCC2 MCM2 MCM3 MCM4 MCM5 MCM6 MCM7 MDH1 MDH2 ME2 METAP1 METAP2 METTL26 MGST3 MICOS13 MIF MLEC MOV10 MPC2 MPST MRI1 MRPL13 MRPL2 MRPS11 MRPS31 MSH2 MSN MTAP MTARC1 MTCH2 MTHFD1 MTHFD1L MTPN MVP MXRA8 MYDGF MYG1 MYH10 MYH9 MYL6 NAA15 NAA35 NACA NADSYN1 NAGK NANS NAP1L1 NAPG NARS1 NASP NAXD NAXE NCLN NDRG2 NDUFA10 NDUFA11 NDUFA12 NDUFA13 NDUFA9 NDUFB11 NDUFB5 NDUFS1 NDUFS2 NDUFS3 NDUFS4 NDUFS6 NDUFV1 NECAP1 NEMF NHERF1 NIPSNAP3A NIT2 NME2 NME4 NMRAL1 NMT1 NMT2 NNT NPEPL1 NPM1 NPM2 NQO1 NSF NSFL1C NSUN2 NTAN1 NTMT1 NUBP1 NUCLEOLIN NUDC NUDCD1 NUDT16 NUDT9 NUP155 NUP205 NUP62 NUP98 NUTF2 NXPE2 OAT ODC1 OGDH OGDHL OGFR OLA1 OVCH1 OXCT1 OXSR1 P4HB PA2G4 PABPC1 PABPC1L PABPC4 PADI2 PAFAH1B1 PAICS PAK2 PAN2 PARK7 PARN PARP1 PC PCBD2 PCBP2 PCCA PCCB PCK2 PCMT1 PCNA PCYOX1 PDAP1 PDCD5 PDCD6IP PDHA1 PDHB PDHX PDIA3 PDIA4 PDIA6 PDLIM1 PEBP1 PEPD PFAS PFKM PFN1 PGAM2 PGD PGK1 PGM1 PGM2 PGM3 PGPEP1 PHB1 PHB2 PHGDH PHPT1 PIN1 PIN4 PITHD1 PITRM1 PIWIL1 PKM PLAA PLIN2 PLIN3 PLPBP PLS3 PMM2 PNPO POLA1 POLD1 POLR2C POLR3E PON2 PPA1 PPA2 PPIB PPID PPIF PPIH PPL PPM1A PPP2CA PPP2R1B PPP2R2A PPP2R2D PPP5C PRDX1 PRDX2 PRDX3 PRDX4 PRDX5 PRDX6 PREP PRIM1 PRKACA PRKAR2A PRKCSH PRKRA PRMT1 PRMT5 PRORP PRPF19 PRPF8 PRPS1 PRPS2 PRXL2B PSAT1 PSMA1 PSMA2 PSMA3 PSMA4 PSMA5 PSMA6 PSMA7 PSMB1 PSMB2 PSMB3 PSMB4 PSMB5 PSMB6 PSMB7 PSMC1 PSMC2 PSMC3 PSMC4 PSMC5 PSMC6 PSMD1 PSMD10 PSMD11 PSMD12 PSMD13 PSMD14 PSMD2 PSMD3 PSMD4 PSMD6 PSMD7 PSMD8 PTER PTGES3 PTGR1 PTPA PTRH2 PUDP PURA PYGL QARS1 QDPR RAB10 RAB11B RAB1A RAB44 RAB5A RABGGTA RACK1 RAD23B RAN RANBP1 RARS1 RBBP7 RBP1 RBP2 RCC2 REEP5 REEP6 RHEB RIDA RIF1 RNF113A RNPEP RPA1 RPAP1 RPE RPIA RPL10 RPL11 RPL12 RPL13 RPL13A RPL14 RPL15 RPL17 RPL18 RPL18A RPL19 RPL21 RPL22 RPL23 RPL23A RPL24 RPL26 RPL27 RPL27A RPL28 RPL29 RPL3 RPL30 RPL31 RPL32 RPL34 RPL35 RPL35A RPL36A RPL37 RPL37A RPL38 RPL39 RPL4 RPL5 RPL6 RPL7 RPL7A RPL8 RPLP0 RPLP1 RPLP2 RPN1 RPN2 RPS10 RPS11 RPS12 RPS13 RPS14 RPS15 RPS15A RPS16 RPS17 RPS18 RPS19 RPS2 RPS20 RPS21 RPS23 RPS24 RPS25 RPS27L RPS28 RPS3 RPS3A RPS4X RPS5 RPS6 RPS6KA3 RPS7 RPS8 RPS9 RPSA RRM1 RTCA RTCB RTN3 RTN4 RUVBL1 RUVBL2 S100A11 SAE1 SAMM50 SARS1 SAT2 SCP2 SDHB SDHC SEC23B SEC63 SEPTIN2 SEPTIN7 SEPTIN9 SERBP1 SERPINB1 SERPINB6 SET SF3B1 SFXN1 SGTA SH3BGRL SH3BGRL3 SHMT1 SHMT2 SIRT5 SKIC3 SKIC8 SKP1 SLC25A10 SLC25A11 SLC25A13 SLC25A20 SLC25A3 SLC25A5 SMARCA5 SMARCC1 SMC2 SND1 SNRNP200 SNRPD2 SNRPG SNRPN SNU13 SNX3 SOD1 SOD2 SORD SPR SRI SRM SRPK1 SRSF2 SRSF5 SSB SSBP1 SSRP1 ST13 STIP1 STMN1 STRAP STT3A STXBP2 SUB1 SUCLA2 SUCLG1 SUCLG2 SULT6B1 SUMO2 SUN1 SUPT16H SYNCRIP TACC3 TAF15 TAGLN2 TALDO1 TARS1 TBCA TBCB TCP1 TES TFRC THAP4 THOP1 THUMPD3 TIA1 TIMM50 TKT TKTL2 TLN1 TLN2 TMSB15A TNIK TP53I3 TPI1 TPR TPT1 TRIM28 TRIM69 TRIP13 TRMT112 TSN TSTD1 TTLL12 TUBA1A TUBA1B TUBA3C TUBB2B TUBB4B TUFM TXN TXNDC17 TXNDC5 TXNDC9 TXNL1 TXNRD1 TYMS U2AF2 UBA1 UBA2 UBA5 UBA6 UBC UBE2D2 UBE2D4 UBE2G1 UBE2I UBE2K UBE2L3 UBE2M UBE2N UBE2O UBE2V1 UBE2V2 UBLCP1 UCHL1 UCHL3 UCHL5 UFD1 UGP2 UMPS UPF2 UQCRC1 UQCRC2 UQCRQ UROC1 USP10 USP14 USP5 USP7 VAPB VARS1 VAT1 VCL VCP VCPKMT VDAC1 VDAC2 VDAC3 VLDLR VPS26B VPS29 VPS4B VWA5A WARS1 WDR1 WDR77 WNT3 XPNPEP1 XRCC6 YARS1 YBX2 YWHAB YWHAE YWHAG YWHAQ YWHAZ ZNF850 ZP2 ZP3 ZP4

Column: NIHMS1974258-supplement-Supplementary_tables.xlsx-ST3_Hard_Spin_15min-GeneSymbol
Genes (875): AARS1 ABCE1 ABCF1 ABCF2 ABHD14B ABRACL ACAA2 ACADM ACAT2 ACLY ACO2 ACP1 ACTB ACTG2 ACTN1 ACTN4 ACTR1A ACTR2 ACTR3 ADH5 ADK ADPRS ADRM1 ADSL ADSS2 AGL AHCY AIMP1 AIP AKR1B1 AKR1B10 AKR1C8 ALB ALDH16A1 ALDH7A1 ALDH9A1 ALDOA ALDOC ALOX15B AMDHD1 ANP32A ANP32B ANP32E ANXA1 ANXA3 ANXA4 ANXA5 ANXA7 AOX1 AP1B1 AP2A2 AP2M1 APEX1 ARCN1 ARF1 ARHGDIA ARL8B ARPC1A ARPC2 ARPC3 ARPP19 ASF1A ASL ASPSCR1 ATG7 ATIC ATP5F1A ATP5F1B ATP5MC2 ATP6V1A ATP6V1E1 ATP6V1F ATP6V1H BAG6 BDH2 BPNT1 BTF3 BTF3L4 BZW1 C2orf76 CAB39 CAD CALM1 CAND1 CAP1 CAPN1 CAPN8 CAPNS1 CAPRIN1 CAPZA1 CAPZA2 CARHSP1 CARS1 CASP6 CAST CAT CBR1 CBX3 CCT2 CCT3 CCT4 CCT5 CCT6A CCT7 CCT8 CDC37 CDC42 CDK1 CDV3 CERT1 CFL1 CHURC1-FNTB CIAPIN1 CIRBP CISD1 CKB CLIC1 CLNS1A CLTB CLTC CMPK1 CNBP CNDP2 CNOT8 COPB1 COPB2 COPG1 COPS2 COPS4 COPS6 CORO1C COTL1 CPNE1 CPNE3 CRKL CRYZL1 CSE1L CSNK2A1 CSTB CTBS CTSC CUL3 CUL5 CWF19L1 DAO DAP DAPL1 DARS1 DBNL DCD DCPS DCTD DCTN1 DCTN2 DCXR DDAH1 DDB1 DDX1 DDX18 DDX20 DDX3X DDX4 DDX6 DECR2 DENR DHFR DNAJA1 DNAJA2 DNM1L DNPEP DPCD DPP3 DRG1 DTYMK DUT DYNC1H1 DYNC1I2 DYNC1LI1 DYNLL1 ECH1 EEF1A1 EEF1AKMT2 EEF1B2 EEF1D EEF1G EEF2 EFTUD2 EIF1AX EIF2A EIF2AK2 EIF2S1 EIF2S2 EIF3A EIF3B EIF3CL EIF3D EIF3E EIF3F EIF3G EIF3I EIF3J EIF3K EIF3L EIF4A1 EIF4E EIF4ENIF1 EIF4G1 EIF4H EIF5A EIF5B ELAVL1 EML2 EML4 ENDOU ENO1 ENSA EPRS1 ESD ETF1 FABP4 FARSA FARSB FBL FBP2 FEN1 FH FKBP1A FKBP3 FKBP4 FLNA FLNB FNTA FSCN1 FTCD FTH1 FUBP1 FUCA1 FUS G3BP1 G3BP2 G6PD GALE GALK1 GAMT GAPDH GARS1 GART GBE1 GCA GCN1 GDI2 GEMIN5 GET3 GGPS1 GLO1 GLOD4 GLRX GLRX3 GLUL GMDS GMFB GMPS GNL1 GNPDA1 GOT1 GPI GPS1 GPX1 GPX4 GRHPR GSN GSPT1 GSTA1 GSTK1 GSTM1 GSTO1 GSTT1 GTF2F2 GYG1 H1-8 H2AC21 H3C15 HABP4 HACL1 HARS1 HAT1 HBZ HDLBP HINT1 HIP1R HMBS HMGB2 HMGB3 HNRNPA2B1 HNRNPAB HNRNPK HPCAL1 HPGDS HPRT1 HSD17B4 HSP90AB1 HSPA4 HSPA5 HSPA8 HSPA9 HSPD1 HSPE1 HUWE1 IARS1 IDH1 IGF2BP3 IKZF4 ILF2 IMPA2 IMPDH1 IPO4 IPO5 IPO7 IPO8 IPO9 IST1 ITLN2 KARS1 KIF5A KIF5B KIFBP KLHDC4 KPNA2 KPNA3 KPNB1 KRT1 KRT10 KRT18 KRT19 KRT2 KRT5 KRT9 LAP3 LARS1 LDHA LDHB LGALS3 LIG1 LOC102724023 LPP LRRC40 LSM14A LSM4 LSM6 LSM7 LTA4H LYPLA2 MAGOH MAP2K1 MAP4 MAPK1 MAPRE1 MAPRE2 MARCKSL1 MARS1 MCM2 MCM3 MCM3AP MCM4 MCM5 MCM6 MCM7 MCTS1 MDH1 MDH2 MEMO1 METAP1 METAP2 MGST3 MSH6 MSN MTA2 MTAP MTHFD1 MVP MYG1 MYH10 MYH9 MYL12B MYL6 MYL9 NAA10 NAA15 NAA50 NACA NANS NAP1L1 NARS1 NASP NAXE NDRG2 NHERF1 NME2 NMRAL1 NMT1 NPEPL1 NPM1 NPM2 NQO1 NSF NSFL1C NSUN2 NT5DC1 NUBP1 NUBP2 NUCLEOLIN NUDC NUDCD1 NUDT16 NUP133 NUP88 NUP93 NUP98 NUTF2 OLA1 ORC4 OSBP OXSR1 P4HB PA2G4 PABPC1L PADI2 PAFAH1B1 PAICS PAK2 PARK7 PARN PARP1 PCBD2 PCLAF PCNA PDAP1 PDCD4 PDCD5 PDCD6IP PDIA3 PDLIM1 PEPD PFAS PFKM PFN1 PGAM2 PGD PGK1 PGM1 PGM2 PGM3 PHPT1 PIWIL1 PKM PLIN2 PLIN3 PLK1 PLPBP PLS3 PNPO POLD1 POLE3 PON2 PPA1 PPA2 PPIB PPID PPIF PPIH PPM1A PPM1E PPM1G PPP1CB PPP1R7 PPP2R1B PPP2R2A PPP2R2D PPP2R5A PPP3CA PPP5C PRDX1 PRDX2 PRDX5 PRDX6 PREP PRIM1 PRKACB PRKRA PRMT1 PRMT5 PRPF19 PRPF8 PRPS1 PRPS2 PRPSAP2 PRXL2B PSAT1 PSMA1 PSMA2 PSMA3 PSMA4 PSMA5 PSMA6 PSMA7 PSMB1 PSMB2 PSMB3 PSMB4 PSMB5 PSMB6 PSMB7 PSMC1 PSMC2 PSMC3 PSMC4 PSMC5 PSMC6 PSMD1 PSMD10 PSMD11 PSMD12 PSMD13 PSMD14 PSMD2 PSMD3 PSMD4 PSMD6 PSMD7 PSMD8 PSME1 PTER PTGR1 PTMA PTPA PTRH2 PURA PXMP2 PYGL PYM1 QARS1 QDPR RAB10 RAB11B RAB1A RAB5A RAB7A RACK1 RAD23B RAN RANBP1 RANGAP1 RARS1 RASA1 RBBP7 RBBP9 RBP1 RBP2 RCC2 REXO2 RFC2 RFC3 RFC4 RFC5 RHOA RIDA RIF1 RNASEH2A RNPEP RPA1 RPIA RPL10 RPL11 RPL12 RPL13 RPL13A RPL14 RPL15 RPL17 RPL18A RPL19 RPL21 RPL22 RPL23 RPL23A RPL24 RPL27 RPL27A RPL28 RPL29 RPL3 RPL30 RPL31 RPL32 RPL34 RPL35A RPL36A RPL37A RPL38 RPL4 RPL5 RPL6 RPL7 RPL7A RPL8 RPLP0 RPLP2 RPN1 RPN2 RPS10 RPS11 RPS12 RPS13 RPS14 RPS15 RPS15A RPS16 RPS17 RPS18 RPS19 RPS2 RPS20 RPS21 RPS23 RPS24 RPS25 RPS27 RPS27A RPS27L RPS28 RPS3 RPS3A RPS4X RPS5 RPS6 RPS6KA1 RPS6KA3 RPS6KB1 RPS7 RPS8 RPS9 RPSA RRM1 RTCA RTCB RTN3 RTRAF RUVBL1 RUVBL2 RWDD1 S100A11 SACM1L SAE1 SARS1 SAT2 SBDS SCP2 SDCBP SDHB SDHC SEC11A SEC13 SEC22B SEC24D SEC31B SEPTIN2 SEPTIN7 SEPTIN9 SERPINA1 SERPINB1 SERPINB6 SET SETD3 SF3A3 SF3B1 SF3B3 SFPQ SGTA SH3BGRL SH3BGRL3 SHMT1 SHMT2 SIGLEC12 SIVA1 SKIC2 SKIC3 SKP1 SLC25A3 SLC25A4 SLC25A5 SLITRK5 SMARCA5 SMARCAD1 SMARCC1 SMC2 SMC3 SNCG SND1 SNRNP200 SNRNP70 SNRPD2 SNRPF SNRPN SNX1 SNX12 SNX5 SOD1 SOD2 SORD SPCS2 SPR SPTAN1 SPTBN1 SRI SRM SSB SSR1 SSR4 SSRP1 ST13 STARD10 STBD1 STIP1 STMN1 STT3A SUB1 SUCLA2 SUCLG1 SUCLG2 SULT1A1 SULT6B1 SUMO2 SUMO3 SUPT16H SYAP1 TACC3 TAGLN2 TALDO1 TARS1 TATDN1 TATDN3 TBC1D24 TBCA TBCB TBCD TCP1 TEP1 TES TFAM TFG TFRC THAP4 THNSL2 THOP1 THUMPD3 TIA1 TKT TKTL2 TLN1 TLN2 TMED10 TMED2 TMSB15A TMX2 TNPO1 TOLLIP TP53I3 TPD52 TPI1 TPM1 TPM3 TPR TPRKB TPT1 TRIM69 TRMT112 TRMT61A TSG101 TSN TSNAX TSTD1 TTC39B TTLL12 TUBA1A TUBA1B TUBA1C TUBA3C TUBB2B TUBB3 TUBB4B TUBG1 TUFM TXN TXNDC12 TXNDC17 TXNDC5 TXNDC9 TXNL1 TXNRD1 TYMS TYW2 U2AF2 UAP1L1 UBA1 UBA2 UBA6 UBE2C UBE2D2 UBE2D4 UBE2G1 UBE2I UBE2K UBE2L3 UBE2N UBE2V1 UBE2V2 UBE3A UBFD1 UBLCP1 UBQLN4 UBXN1 UCHL1 UCHL3 UCHL5 UFC1 UGDH UGP2 UMPS UQCRB UQCRC1 UQCRC2 UQCRQ UROC1 UROD UROS USP14 USP4 USP5 VAPB VARS1 VAT1 VBP1 VCL VCP VDAC1 VDAC2 VDAC3 VLDLR VPS29 VPS35 VPS4B VTA1 VWA5A WARS1 WBP11 WDHD1 WDR1 WDR77 XPNPEP1 XPO1 XPO7 XRCC5 XRCC6 YARS1 YBX2 YIPF1 YIPF5 YKT6 YWHAB YWHAE YWHAQ YWHAZ ZC3H18 ZP3 ZP4

Column: NIHMS1974258-supplement-Supplementary_tables.xlsx-ST3_Hard_Spin_30min-GeneSymbol
Genes (1013): AARS1 ABAT ABCD3 ABCE1 ABCF1 ABCF2 ABHD14B ABRACL ACAA2 ACACB ACAD9 ACADL ACADM ACAT1 ACLY ACO2 ACP1 ACTB ACTG2 ACTN1 ACTN4 ACTR1A ACTR2 ACTR3 ADH1B ADH5 ADK ADRM1 ADSL ADSS2 AGL AHCY AIFM1 AIMP1 AK2 AKR1A1 AKR1B1 AKR1B10 AKR1C1 AKR1C8 AKR7A2 ALB ALDH16A1 ALDH2 ALDH6A1 ALDH7A1 ALDH9A1 ALDOA ALDOC ALG8 ALOX15B AMDHD1 ANP32A ANP32B ANP32E ANXA1 ANXA11 ANXA3 ANXA4 ANXA5 ANXA7 AOX1 AP1B1 AP2A2 AP2B1 AP2M1 AP3D1 APEX1 APOB ARCN1 ARF1 ARF4 ARHGDIA ARL6IP5 ARL8B ARPC1A ARPC2 ARPC3 ARPP19 ASL ATIC ATOX1 ATP1A1 ATP5F1A ATP5F1B ATP5F1C ATP5F1D ATP5F1E ATP5IF1 ATP5MC2 ATP5MG ATP5MK ATP5PB ATP5PD ATP5PO ATP6V1A ATP6V1B2 ATP6V1D ATP6V1E1 ATP6V1G1 ATP6V1H BAG6 BCAP31 BDH2 BIN1 BKGD BOLA2B BPNT1 BSG BTF3 BTF3L4 BUB3 BZW1 C11orf98 C2orf76 CAB39L CAD CALR CAND1 CANX CAP1 CAPN1 CAPNS1 CAPZA1 CARHSP1 CARS1 CASP6 CASP7 CAST CAT CBR1 CBX3 CCDC25 CCT2 CCT3 CCT4 CCT5 CCT6A CCT7 CCT8 CDC25B CDC37 CDC42 CDK1 CDV3 CETN2 CFAP20 CFL1 CHMP1A CHMP4B CHURC1-FNTB CIAPIN1 CIRBP CISD1 CISD2 CKB CKS2 CLIC1 CLTB CLTC CMPK1 CNDP2 CNPY2 COPA COPB1 COPB2 COPG1 COPS2 COPS3 COPS5 COPS7B COPS8 CORO1C COTL1 COX4I2 COX5A COX5B COX6A1 COX6B1 COXFA4 CPNE1 CPNE3 CPT2 CPVL CRK CRYZL1 CS CSE1L CSNK2A1 CSRP2 CSTB CTBS CTPS1 CTSC CTTN CUL3 CYB5A CYB5R3 CYC1 CYCS CYP2E1 DAO DAPL1 DARS1 DBI DCD DCPH1 DCPS DCTD DDAH1 DDB1 DDOST DDX1 DDX39B DDX3X DDX6 DECR2 DENR DHDH DHFR DHODH DHRS11 DHRS12 DHX15 DHX9 DLD DLGAP5 DNA2 DNAJA1 DNAJC2 DNAJC9 DNM1L DNPEP DNPH1 DOCK7 DPCD DPP3 DPP4 DRG1 DRG2 DTD2 DTYMK DUT DYNC1H1 DYNC1I2 DYNC1LI1 DYNLL2 ECHS1 ECI1 EDF1 EEF1A1 EEF1B2 EEF1D EEF1G EEF2 EFTUD2 EIF1AX EIF1B EIF2A EIF2B1 EIF2S1 EIF2S2 EIF2S3 EIF3A EIF3B EIF3CL EIF3D EIF3E EIF3F EIF3G EIF3I EIF3J EIF3K EIF3L EIF4A1 EIF4A3 EIF4B EIF4E EIF4E3 EIF4ENIF1 EIF4G1 EIF5 EIF5A EIF5B ELOB EMC1 EMC8 EML2 EML4 ENDOU ENO1 ENSA EPB41L3 EPRS1 ERLIN2 ERO1A ESD ETF1 ETFA ETFB FABP4 FAHD2A FAM114A1 FAM162A FARSB FAU FBL FBP2 FCGBP FECH FEN1 FH FKBP10 FKBP1A FKBP2 FKBP3 FKBP4 FLNA FLNB FLNC FNTA FSCN1 FTCD FTH1 FUBP1 FUS G3BP1 G3BP2 G6PD GALE GALK2 GALM GAMT GANAB GAPDH GARS1 GART GBE1 GBP2 GCA GCLM GDI1 GDI2 GET3 GINS4 GLO1 GLOD4 GLOD5 GLRX GLRX3 GMDS GMFB GMPS GNPDA1 GNPDA2 GOT1 GOT2 GPD1 GPI GPX1 GPX4 GRHPR GRPEL1 GSN GSPT1 GSTA1 GSTA4 GSTK1 GSTM1 GSTO1 GSTT1 GYG1 GYS1 H1-8 H2AX H3C15 H6PD HABP4 HADH HADHA HADHB HAGH HARS1 HAT1 HBZ HDLBP HIBADH HINT1 HMBS HMGB2 HMGB3 HNRNPA0 HNRNPA1 HNRNPAB HNRNPDL HPGDS HPRT1 HSD17B10 HSD17B4 HSDL2 HSP90AB1 HSP90B1 HSPA4 HSPA5 HSPA8 HSPA9 HSPD1 HSPE1 HSPH1 HYOU1 IARS1 IDH1 IDH3A IDH3B IDH3G IGF2BP3 IKZF4 ILF2 ILF3 IPO4 IPO5 IPO7 IPO9 ISOC1 IST1 ITLN2 KARS1 KCNAB2 KCNJ13 KIAA1143 KIF20A KIF5A KLHDC4 KPNA2 KPNA6 KPNB1 KRT1 KRT10 KRT18 KRT19 KRT2 KRT5 KRT9 KRTCAP2 KTN1 LAP3 LARS1 LDHA LDHB LGALS3 LOC102724023 LRPAP1 LSM4 LSM6 LSM7 LTA4H LTF LYPLA2 MAGOH MAGT1 MANF MAP2K1 MAP4 MAPK1 MAPK12 MAPRE1 MARCKS MARCKSL1 MARS1 MCEE MCM2 MCM3 MCM4 MCM5 MCM6 MCM7 MCMBP MCTS1 MDH1 MDH2 ME2 MEMO1 METAP1 METAP2 MGST3 MLEC MOGS MOV10 MPI MPST MRI1 MSH6 MSN MTAP MTCH2 MVP MYG1 MYH9 MYL12B MYL6 MYL9 MYOF NAA10 NAA15 NAA35 NAA50 NACA NANS NAP1L1 NAPA NAPG NARS1 NASP NAXE NDRG2 NDRG3 NDUFA2 NDUFA7 NDUFA9 NDUFB4 NDUFB5 NDUFB6 NDUFB9 NDUFS1 NDUFS2 NDUFS3 NDUFS5 NDUFV2 NECAP1 NFS1 NHERF1 NIPSNAP1 NIPSNAP2 NIT2 NME2 NMRAL1 NMT1 NNT NPEPL1 NPL NPM1 NPM2 NPM3 NQO1 NSFL1C NSUN2 NUBP1 NUCLEOLIN NUDC NUDCD1 NUDCD3 NUDT16 NUP160 NUP50 NUP62 NUP93 NUTF2 NXPE2 OAT OGA OGFR OLA1 OR52D1 OSBP OSGEP OTOGL OVCH1 OXCT1 P4HB PA2G4 PABPC1L PABPN1L PADI2 PAFAH1B2 PAICS PAK2 PARK7 PBDC1 PC PCBD2 PCBP2 PCCA PCCB PCK2 PCLAF PCMT1 PCNA PCYOX1 PDCD4 PDCD5 PDCD6IP PDHA1 PDHB PDHX PDIA3 PDIA4 PDIA5 PDIA6 PDLIM1 PDPK1 PEBP1 PEPD PFAS PFDN4 PFDN5 PFKM PFN1 PGAM2 PGD PGK1 PGM1 PGM2 PGM3 PGRMC1 PHB1 PHB2 PHPT1 PIN4 PIP4K2C PITPNB PITRM1 PIWIL1 PKM PLBD2 PLD3 PLIN2 PLIN3 PLK1 PLPBP PLS3 PMM2 PNPO POLD1 PON2 PPA1 PPA2 PPIB PPID PPIE PPIF PPM1A PPM1B PPM1E PPM1G PPP1CB PPP1R7 PPP2CB PPP2R1B PPP2R2A PPP2R2D PPP2R5A PPP3CA PPP5C PPP6C PRDX1 PRDX2 PRDX3 PRDX4 PRDX5 PRDX6 PREP PRIM1 PRKAR2A PRKCSH PRMT1 PRMT5 PRPF19 PRPF8 PRPS1 PRPS2 PRXL2B PSAT1 PSMA1 PSMA2 PSMA3 PSMA4 PSMA5 PSMA6 PSMA7 PSMB1 PSMB2 PSMB3 PSMB4 PSMB5 PSMB7 PSMC1 PSMC2 PSMC3 PSMC4 PSMC5 PSMC6 PSMD1 PSMD10 PSMD11 PSMD12 PSMD13 PSMD14 PSMD2 PSMD3 PSMD4 PSMD5 PSMD6 PSMD7 PSMD8 PSMD9 PSME1 PSME2 PTER PTGR1 PTPA PTPN11 PTRH2 PUDP PYGL QARS1 QDPR RAB10 RAB11B RAB14 RAB1A RAB2A RAB5B RAB7A RABIF RAC1 RACK1 RAD23B RAN RANBP1 RANGAP1 RAP1GDS1 RARS1 RBBP7 RBP1 RBP2 REEP5 REEP6 REXO2 RFC2 RHEB RHOA RIDA RNF113A RPA1 RPE RPIA RPL10 RPL11 RPL12 RPL13 RPL13A RPL14 RPL15 RPL17 RPL18 RPL18A RPL19 RPL21 RPL22 RPL23 RPL23A RPL24 RPL26 RPL27 RPL27A RPL28 RPL29 RPL3 RPL30 RPL31 RPL32 RPL34 RPL35 RPL36 RPL36A RPL37 RPL37A RPL38 RPL39 RPL4 RPL5 RPL6 RPL7 RPL7A RPL8 RPLP0 RPLP2 RPN1 RPN2 RPS10 RPS11 RPS12 RPS13 RPS14 RPS15 RPS15A RPS16 RPS17 RPS18 RPS19 RPS2 RPS20 RPS21 RPS23 RPS24 RPS25 RPS27 RPS27A RPS28 RPS3 RPS3A RPS4X RPS5 RPS6 RPS6KA3 RPS6KB1 RPS7 RPS8 RPS9 RPSA RRM1 RTCA RTCB RTN3 RTRAF RUVBL1 RUVBL2 RWDD1 S100A11 SACM1L SAE1 SARS1 SAT2 SBDS SCP2 SDCBP SDHB SDHC SEC11A SEC22B SEC24D SEC31B SEPTIN2 SEPTIN9 SERPINA1 SERPINB1 SERPINB6 SF3A3 SGTA SH3BGRL SH3BGRL3 SHMT1 SHMT2 SIGLEC12 SIVA1 SKIC2 SKIC3 SLC25A3 SLC25A5 SLITRK5 SMARCA5 SMARCAD1 SMC3 SNCG SND1 SNRPD2 SNRPF SNRPN SNX1 SNX12 SNX5 SOD1 SOD2 SORD SPCS2 SPR SPTAN1 SPTBN1 SRI SRM SSB SSR1 SSR4 SSRP1 ST13 STARD10 STBD1 STIP1 STMN1 STT3A SUB1 SUCLA2 SUCLG1 SUCLG2 SULT1A1 SULT6B1 SUMO2 TAGLN2 TALDO1 TARS1 TATDN1 TATDN3 TBC1D24 TBCB TBCD TCP1 TEP1 TES TFAM TFG TFRC THAP4 THNSL2 THOP1 THUMPD3 TIA1 TKT TKTL2 TLN1 TMED10 TMED2 TMSB15A TMX2 TNPO1 TOLLIP TP53I3 TPI1 TPM3 TPR TPT1 TRIM69 TRMT112 TSG101 TSN TSTD1 TTLL12 TUBA1A TUBA1B TUBA1C TUBA3C TUBB2B TUBB4B TUFM TXN TXNDC12 TXNDC17 TXNDC5 TXNDC9 TXNL1 TXNRD1 TYMS TYW2 U2AF2 UBA1 UBA2 UBA6 UBE2C UBE2D2 UBE2G1 UBE2I UBE2K UBE2L3 UBE2N UBE2V1 UBE2V2 UBE3A UBFD1 UBLCP1 UBQLN4 UCHL1 UCHL3 UCHL5 UFC1 UGDH UGP2 UMPS UQCRB UQCRC1 UQCRC2 UQCRQ UROC1 UROD UROS USP14 USP5 VAPB VARS1 VAT1 VBP1 VCL VCP VDAC1 VDAC2 VDAC3 VPS29 VPS35 VPS4B VWA5A WARS1 WBP11 WDR1 WDR77 XPNPEP1 XPO1 XRCC6 YARS1 YBX2 YIPF1 YIPF5 YWHAB YWHAE YWHAQ YWHAZ

Column: NIHMS1974258-supplement-Supplementary_tables.xlsx-ST3_RNAse_Treatment-GeneSymbol
Genes (1771): AAMP AARS1 AARSD1 ABCC1 ABCE1 ABCF1 ABCF2 ABCF3 ABHD14B ABRACL ACAA1 ACAA2 ACAD9 ACADL ACADM ACADS ACAT1 ACAT2 ACLY ACO1 ACO2 ACOX3 ACP1 ACTB ACTC1 ACTG2 ACTL6A ACTN1 ACTN4 ACTR1A ACTR2 ACTR3 ADH1B ADH5 ADK ADPRH ADPRS ADRM1 ADSL ADSS1 ADSS2 AFG2A AGL AHCTF1 AHCY AHCYL2 AHSA1 AIFM1 AIFM3 AIMP1 AIMP2 AK2 AKIRIN2 AKR1A1 AKR1B1 AKR1B10 AKR1C3 AKR1C8 AKR7A2 AKT1 AKT2 ALAD ALDH16A1 ALDH1A2 ALDH2 ALDH6A1 ALDH7A1 ALDH9A1 ALDOA ALDOC ALOX15B ALPK3 AMDHD1 AMDHD2 ANKFY1 ANKMY2 ANLN ANP32A ANP32B ANXA1 ANXA11 ANXA3 ANXA4 ANXA5 ANXA7 AOX1 AP1B1 AP1G1 AP1M1 AP2A2 AP2B1 AP2M1 AP2S1 AP3B1 AP3M2 AP3S1 APAF1 APEX1 APOB APPL1 APPL2 APRT AQR ARCN1 ARF1 ARHGAP17 ARHGDIA ARIH1 ARK2N ARL2 ARL2BP ARL3 ARL6 ARMC6 ARMH3 ARPC1A ARPC1B ARPC2 ARPC3 ARPC4 ARPC5 ARPC5L ARPP19 ASF1A ASL ASMTL ASNSD1 ASPSCR1 ASRGL1 ATG3 ATG7 ATIC ATOX1 ATP1A1 ATP5F1A ATP5F1B ATP5F1C ATP5IF1 ATP5MC2 ATP5PB ATP5PD ATP5PO ATP6V1A ATP6V1B2 ATP6V1C1 ATP6V1D ATP6V1E1 ATP6V1F ATP6V1G1 ATP6V1H AVEN BABAM1 BANF1 BAZ1A BCAP31 BCAS2 BCCIP BDH2 BHMT BID BIN1 BKGD BLM BOD1L1 BOLA1 BOLA2B BPNT1 BRAF BRAT1 BROX BTF3 BTF3L4 BTRC BUB3 BUD31 BYSL BZW1 C11orf68 C1QBP C2orf76 C5orf22 C7orf25 CAB39 CAB39L CACYBP CAD CALM1 CALR CAMK1D CAMK2B CAND1 CAP1 CAP2 CAPN1 CAPN2 CAPN8 CAPNS1 CAPRIN1 CAPZA1 CAPZA2 CAPZB CARHSP1 CARM1 CARS1 CASP6 CASP7 CAT CBR1 CBX3 CCDC120 CCDC124 CCDC22 CCDC25 CCDC43 CCDC93 CCNH CCS CCT2 CCT3 CCT4 CCT5 CCT6A CCT7 CCT8 CD63 CDC123 CDC34 CDC37 CDC42 CDC5L CDC73 CDCA7 CDK11B CDK5 CDK7 CDO1 CDV3 CEP41 CERT1 CETN2 CFAP20 CFAP263 CFL1 CHAF1A CHD3 CHD4 CHM CHMP1A CHMP3 CHMP4B CHMP5 CHORDC1 CHRAC1 CHTF18 CHTF8 CHURC1-FNTB CIAO2B CIAO3 CIAPIN1 CIRBP CKAP5 CKB CKM CLIC1 CLNS1A CLTA CLTB CLTC CLTCL1 CLUH CMPK1 CNDP2 CNN1 CNPY2 COMMD1 COMMD2 COMMD5 COMMD7 COMMD9 COPA COPB1 COPB2 COPE COPG1 COPG2 COPS2 COPS3 COPS4 COPS5 COPS6 COPS7B COPZ1 CORO1C CORO7 COTL1 COX6A1 COX6B1 CPNE1 CPNE3 CPNE8 CPPED1 CPSF1 CPSF2 CREB1 CRK CRNKL1 CRY1 CRYZ CRYZL1 CSDE1 CSE1L CSK CSNK2A1 CSNK2A2 CSNK2B CSRP2 CSRP3 CSTB CSTF2 CTBP2 CTBS CTNNBL1 CTPS1 CTR9 CTSC CTSD CTTN CTU2 CUL1 CUL3 CUL4B CUL5 CUL9 CUTA CUTC CWC27 CWF19L1 CYB5R4 CYCS CYFIP1 CYRIA CYRIB CZIB DAP DAPL1 DARS1 DAZAP1 DBI DBN1 DBNL DCAF8 DCK DCPH1 DCPS DCTD DCTN1 DCTN2 DCTN3 DCTN5 DCUN1D5 DCXR DDAH1 DDB1 DDI2 DDOST DDT DDX1 DDX17 DDX19A DDX20 DDX23 DDX39B DDX3X DDX4 DDX43 DDX5 DDX6 DECR2 DEK DENR DFFA DGCR8 DHDH DHFR DHRS11 DHRS12 DHX15 DHX36 DKC1 DLD DLGAP5 DLST DNA2 DNAAF2 DNAH9 DNAJA1 DNAJC2 DNAJC8 DNAJC9 DNM1 DNM1L DNM2 DNM3 DNMT1 DNPEP DOCK7 DOHH DPCD DPH5 DPH6 DPP3 DPP8 DPP9 DPYD DR1 DRG1 DRG2 DTYMK DUS3L DUT DYNC1H1 DYNC1I2 DYNC1LI1 DYNC1LI2 DYNC2H1 DYNC2I2 DYNLL1 DYNLL2 ECD ECHS1 ECI1 ECI2 ECPAS EDC4 EDF1 EEA1 EEF1A1 EEF1A2 EEF1B2 EEF1D EEF1E1 EEF1G EEF2 EEFSEC EFHD1 EFL1 EFTUD2 EHD1 EHD3 EIF1AX EIF2A EIF2B1 EIF2B2 EIF2B3 EIF2B4 EIF2B5 EIF2D EIF2S1 EIF2S2 EIF2S3 EIF3A EIF3B EIF3CL EIF3D EIF3E EIF3F EIF3G EIF3H EIF3I EIF3J EIF3K EIF3L EIF3M EIF4A1 EIF4A2 EIF4A3 EIF4B EIF4E EIF4E3 EIF4ENIF1 EIF4G1 EIF4G3 EIF4H EIF5 EIF5A EIF5B EIF6 ELAC2 ELAVL1 ELOB ELP1 ELP2 ELP3 EML1 EML2 EML4 ENAH ENDOU ENO1 ENOPH1 ENSA EPB41L3 EPRS1 ERCC6L ERLIN2 ERO1A ESD ESPL1 ETF1 ETFA ETFB ETHE1 EVL EXOC4 EXOC5 EXOSC3 EXOSC4 EXOSC8 EXOSC9 FABP4 FAH FAHD2A FAM114A1 FAM151B FANCI FARSA FARSB FAU FBL FBP1 FBP2 FBXO17 FBXW7 FCSK FDPS FEN1 FERMT2 FH FIBP FIS1 FKBP1B FKBP2 FKBP3 FKBP4 FKBPL FLAD1 FLII FLNA FLNB FLNC FLT1 FMOD FNTA FOCAD FSCN1 FTCD FTH1 FUBP1 FUCA1 FUS FXR1 G3BP1 G3BP2 G6PD GABARAPL2 GALE GALK2 GALM GAMT GANAB GAPDH GARS1 GART GATD1 GBE1 GBF1 GBP1 GBP2 GCA GCLC GCLM GCN1 GDI1 GDI2 GEMIN4 GEMIN5 GEMIN6 GET3 GFPT1 GGA1 GGPS1 GGT1 GINS1 GINS2 GINS4 GLMN GLO1 GLOD4 GLRX GLRX3 GLTP GLUL GMDS GMFB GMNN GMPPB GMPS GNAI2 GNAO1 GNL1 GNPDA1 GNPDA2 GNPNAT1 GOT1 GOT2 GPD1 GPD1L GPHN GPI GPN2 GPS1 GPT2 GPX1 GPX4 GRB2 GRHPR GRWD1 GSKIP GSN GSPT1 GSR GSTA1 GSTA4 GSTK1 GSTM1 GSTO1 GSTT1 GTF3A GYG1 GYS1 H1-8 H2AC1 H2BC14 H2BC18 H3C15 HABP4 HACL1 HADHA HADHB HARS1 HAT1 HBE1 HBS1L HBZ HCFC1 HDAC1 HDAC10 HDAC2 HDGF HDGFL2 HDHD2 HDLBP HEBP1 HERC4 HEXB HEXD HIKESHI HINT1 HIP1R HIRIP3 HK2 HMBS HMGA2 HMGB1 HMGB2 HMGB3 HMGCS1 HNMT HNRNPA0 HNRNPA1 HNRNPA2B1 HNRNPAB HNRNPD HNRNPDL HNRNPH1 HNRNPK HNRNPR HOMER2 HPCAL1 HPF1 HPGDS HPRT1 HSBP1 HSD17B14 HSD17B4 HSDL2 HSP90AA1 HSP90AB1 HSP90B1 HSPA14 HSPA2 HSPA4 HSPA5 HSPA8 HSPA9 HSPBP1 HSPD1 HSPE1 HSPH1 HTT HUWE1 HYOU1 HYPK IARS1 IDE IDH1 IDH2 IDI1 IFT25 IFT27 IFT74 IFT81 IGF2BP3 IGHMBP2 IKZF4 IMPA1 IMPA2 IMPDH1 IMPDH2 IPO11 IPO13 IPO4 IPO5 IPO7 IPO8 IPO9 ISOC1 IST1 ISY1 ITLN2 JAG1 JAKMIP2 KARS1 KATNA1 KCTD14 KDM4B KHSRP KIAA1143 KIF11 KIF13B KIF15 KIF16B KIF20A KIF2C KIF3A KIF4A KIF5A KIF5B KIFBP KLC1 KLHDC4 KNTC1 KPNA1 KPNA2 KPNA3 KPNA6 KPNB1 KRT18 KRT19 KRT5 KYAT3 LANCL2 LAP3 LARS1 LASP1 LBH LCMT1 LDHA LDHB LGALS3 LIG1 LIMS1 LLGL1 LMNA LOC102724023 LRBA LRRC20 LRRC40 LRRC47 LRRFIP2 LSM1 LSM14A LSM14B LSM2 LSM3 LSM4 LSM6 LSM7 LTA4H LYAR LYPLA1 LYPLA2 LZTFL1 MACROD2 MAD2L1 MAGOH MAN2C1 MANF MAP1B MAP2K1 MAP2K6 MAP4 MAPK1 MAPK12 MAPK13 MAPRE1 MAPRE2 MARCKSL1 MARS1 MAST4 MAT2A MAT2B MCM2 MCM3 MCM4 MCM5 MCM6 MCM7 MCMBP MCTS1 MDH1 MDH2 MDN1 ME2 MED20 MEMO1 METAP1 METAP2 METTL1 METTL13 METTL18 METTL26 MGST3 MIF MINDY3 MISP3 MKNK1 MND1 MOB2 MOV10 MPI MPP1 MPST MRE11 MRI1 MROH1 MRPL12 MRPS26 MRTO4 MSH2 MSH6 MSN MTA2 MTAP MTHFD1 MTMR9 MTPN MTR MTREX MVD MVK MVP MYBBP1A MYCBP MYEF2 MYG1 MYH10 MYH11 MYH14 MYH9 MYL12B MYL4 MYL6 MYL9 MYLK MYO1B MYO5A MYOF NAA10 NAA15 NAA16 NAA25 NAA35 NAA40 NAA50 NACA NADSYN1 NAE1 NAGK NAMPT NANS NAP1L1 NAP1L4 NAPA NARS1 NASP NAXD NAXE NBN NCALD NCAPD2 NCAPG2 NCBP1 NCDN NCKAP1 NCOA5 NCR3LG1 NDRG2 NDUFA10 NDUFA2 NDUFA3 NDUFA9 NDUFB10 NDUFB6 NDUFB9 NDUFS1 NDUFS2 NDUFS3 NDUFV2 NEDD8 NEMF NHEJ1 NHERF1 NHERF2 NIF3L1 NIPSNAP3A NIT2 NKIRAS1 NLE1 NME2 NME4 NMRAL1 NMT1 NMT2 NNT NOP56 NOP58 NPEPL1 NPLOC4 NPM1 NPM2 NPM3 NQO1 NR2C2AP NRDC NSF NSFL1C NSUN2 NT5DC1 NTAN1 NUBP1 NUCLEOLIN NUDC NUDCD1 NUDCD2 NUDT16 NUDT21 NUDT4 NUDT5 NUDT9 NUP107 NUP153 NUP160 NUP188 NUP205 NUP43 NUP54 NUP85 NUP93 NUP98 NUTF2 NYNRIN OAT OGFR OGT OLA1 OPLAH ORC2 ORC3 OSBP OSGEP OXCT1 OXSR1 P4HB PA2G4 PAAF1 PABPC1 PABPC1L PABPN1 PABPN1L PACSIN2 PADI2 PAF1 PAFAH1B1 PAFAH1B2 PAFAH1B3 PAICS PAIP2B PAK2 PAK3 PAN2 PANK4 PAPOLG PAPSS1 PARK7 PARN PARP1 PARVB PATL2 PAXX PBDC1 PC PCBD1 PCBD2 PCBP2 PCCA PCK2 PCM1 PCMT1 PCNA PCNP PDAP1 PDCD10 PDCD4 PDCD5 PDCD6IP PDE6D PDHA1 PDHB PDHX PDIA3 PDLIM1 PDPK1 PEBP1 PELO PEPD PFAS PFDN1 PFDN2 PFDN4 PFDN5 PFDN6 PFKFB3 PFKM PFKP PFN1 PFN2 PGAM2 PGD PGGHG PGGT1B PGK1 PGLS PGM1 PGM2 PGM3 PGP PHACTR4 PHB1 PHB2 PHGDH PHKB PHPT1 PI4K2B PICALM PIN1 PIN4 PIP4K2C PIR PITHD1 PITPNA PITPNB PITRM1 PIWIL1 PKM PLAA PLBD2 PLCG1 PLEC PLIN2 PLK1 PLPBP PLS3 PMM2 PNKP PNPO POFUT3 POLA1 POLD1 POLD2 POLD3 POLE POLE2 POLE3 POLE4 POLR2B POLR2H POLR2L POLR3E POLR3H PON2 PPA1 PPA2 PPAT PPCS PPIB PPID PPIE PPIF PPIH PPIL1 PPIL3 PPIL4 PPM1A PPM1G PPME1 PPP1CA PPP1CB PPP1CC PPP1R2 PPP1R7 PPP2CA PPP2CB PPP2R1A PPP2R1B PPP2R2A PPP2R2B PPP2R2D PPP2R5A PPP2R5C PPP2R5E PPP3CA PPP3CB PPP3R1 PPP4C PPP4R1 PPP4R2 PPP4R3A PPP5C PPP6C PPP6R1 PPWD1 PRDX1 PRDX2 PRDX3 PRDX4 PRDX5 PRDX6 PREP PRIM1 PRIM2 PRKACB PRKAR1A PRKAR2A PRKAR2B PRKCA PRKCD PRKCSH PRKDC PRKRA PRMT1 PRMT3 PRMT5 PRMT6 PRPF19 PRPF4 PRPF8 PRPS1 PRPS2 PRPSAP1 PRPSAP2 PRSS2 PRTFDC1 PRUNE1 PRXL2B PSAT1 PSMA1 PSMA2 PSMA3 PSMA4 PSMA5 PSMA6 PSMA7 PSMB1 PSMB2 PSMB3 PSMB5 PSMB6 PSMB7 PSMC1 PSMC2 PSMC3 PSMC4 PSMC5 PSMC6 PSMD1 PSMD10 PSMD11 PSMD12 PSMD13 PSMD14 PSMD2 PSMD3 PSMD4 PSMD5 PSMD6 PSMD7 PSMD8 PSMD9 PSME1 PSME2 PSME3 PSMG2 PSMG3 PTER PTGES3 PTGR1 PTPA PTPN11 PTRH2 PUDP PURA PURB PUS1 PUS10 PUS7 PWP1 PWP2 PXN PYCR3 PYGL PYM1 QARS1 QDPR R3HCC1 RAB10 RAB11B RAB15 RAB2A RAB3C RAB5A RAB6B RAB7A RAB8A RABGGTA RABIF RABL2B RABL6 RAC1 RACK1 RAD23B RAD50 RAN RANBP1 RANGAP1 RAP1GDS1 RARS1 RASA1 RASAL1 RBBP4 RBBP7 RBP1 RBP2 RCC1 RCC2 RDX RECQL RENBP REXO2 RFC1 RFC2 RFC3 RFC4 RFC5 RGPD4 RGPD5 RHEB RHOA RIDA RIPK4 RNASEH2A RNASEH2B RNF113A RNF213 RNPEP ROCK2 RPA1 RPA2 RPA3 RPAP1 RPAP3 RPE RPIA RPL10 RPL11 RPL12 RPL13 RPL13A RPL14 RPL15 RPL17 RPL18 RPL18A RPL19 RPL21 RPL22 RPL23 RPL23A RPL24 RPL26 RPL27 RPL27A RPL28 RPL29 RPL3 RPL30 RPL31 RPL32 RPL34 RPL35 RPL35A RPL36 RPL36A RPL37 RPL37A RPL38 RPL3L RPL4 RPL5 RPL6 RPL7 RPL7A RPL8 RPLP0 RPLP2 RPN1 RPN2 RPP38 RPS10 RPS11 RPS12 RPS13 RPS14 RPS15 RPS15A RPS16 RPS17 RPS18 RPS19 RPS2 RPS20 RPS21 RPS23 RPS25 RPS27 RPS27L RPS28 RPS29 RPS3 RPS3A RPS4X RPS5 RPS6 RPS6KA3 RPS6KA6 RPS6KC1 RPS7 RPS8 RPS9 RPSA RRAGA RRAGC RRM1 RRM2 RRP9 RSL1D1 RSU1 RTCA RTCB RTN3 RTRAF RUVBL1 RUVBL2 RWDD1 RWDD4 S100A11 S100A13 SAAL1 SACS SAE1 SAMM50 SAP30BP SAR1A SARNP SARS1 SAT2 SBDS SCAMP3 SCP2 SCRN2 SDHB SDR39U1 SEC23B SEC24D SEC31B SELENBP1 SELENOO SENP8 SEPHS1 SEPHS2 SEPSECS SEPTIN11 SEPTIN2 SEPTIN6 SEPTIN7 SEPTIN8 SEPTIN9 SERBP1 SERPINA1 SERPINA3 SERPINB1 SERPINB6 SET SETD3 SETD6 SF3A1 SF3B1 SF3B3 SF3B4 SGTA SH3BGRL SH3BGRL3 SH3GL1 SH3GLB1 SHMT1 SHMT2 SIRT2 SIVA1 SKIC2 SKIC3 SKIC8 SKP1 SLC22A4 SLC25A3 SLC25A5 SLC4A1AP SLX9 SMAD2 SMAD4 SMARCA5 SMARCAD1 SMC1A SMC2 SMC3 SMC4 SMOX SMYD3 SMYD5 SNCG SND1 SNF8 SNRNP200 SNRNP40 SNRPA1 SNRPD2 SNRPF SNRPG SNRPN SNU13 SNUPN SNX1 SNX12 SNX2 SNX27 SNX3 SNX30 SNX4 SNX5 SNX6 SNX9 SOD1 SOD2 SORD SPR SPTAN1 SPTBN1 SPTBN2 SRI SRM SRP14 SRPK1 SRRM1 SRRT SRSF1 SRSF3 SRSF6 SSB SSRP1 SSU72 ST13 STARD10 STAT1 STAT3 STAU2 STIP1 STK24 STK26 STK38 STMN1 STMN4 STRAP STXBP2 SUB1 SUCLA2 SUCLG2 SULT6B1 SUMO2 SUPT16H SUPT5H SYAP1 SYMPK SYNCRIP SYPL1 TAF15 TAGLN2 TALDO1 TARBP2 TARS1 TATDN1 TBC1D13 TBC1D24 TBC1D5 TBC1D8B TBCA TBCB TBCC TBCD TBCE TCEA1 TCP1 TDRD6 TES TEX30 TFRC THAP4 THG1L THOC1 THOC2 THOC3 THOC5 THOC7 THOP1 THUMPD1 THUMPD3 TIA1 TIAL1 TIPRL TJP1 TJP2 TKFC TKT TKTL2 TLN1 TLN2 TMA16 TMOD3 TMSB4X TNPO1 TNPO2 TOP2B TPD52 TPD52L2 TPI1 TPK1 TPM1 TPM3 TPMT TPP2 TPR TPRKB TPT1 TRADD TRAPPC2L TRAPPC4 TRIM25 TRIM28 TRIM69 TRIP11 TRIP13 TRMT112 TRMT1L TRMT2A TRMT5 TRMT6 TRMT61A TSG101 TSLIG1 TSLIG3A TSN TSNAX TSR3 TSSC4 TSTD1 TTC1 TTC27 TTC28 TTC39B TTC5 TTLL12 TUBA1A TUBA1B TUBA3C TUBA4A TUBA8 TUBB TUBB3 TUBB4B TUBB6 TWF1 TWF2 TXLNA TXN TXNDC12 TXNDC17 TXNDC5 TXNDC9 TXNL1 TXNL4A TXNRD1 TYMS TYRP1 TYW2 TYW5 U2AF2 UAP1 UAP1L1 UBA1 UBA2 UBA3 UBA5 UBA6 UBC UBE2C UBE2D2 UBE2G1 UBE2I UBE2K UBE2L3 UBE2M UBE2N UBE2O UBE2Q2 UBE2R2 UBE2T UBE2V1 UBE2V2 UBE3A UBE4B UBFD1 UBL4A UBL7 UBLCP1 UBQLN4 UBR2 UBR4 UBXN1 UBXN7 UCHL1 UCHL3 UCHL5 UEVLD UFC1 UFD1 UGDH UGP2 UHRF1 UMPS UNC45A UPB1 UPF1 UPF3B UQCRC1 UQCRFS1 URGCP UROC1 UROD UROS USO1 USP10 USP14 USP24 USP4 USP47 USP5 USP7 USP9X VAC14 VARS1 VAT1 VBP1 VCL VCP VDAC2 VDAC3 VPS25 VPS26A VPS26C VPS28 VPS33A VPS35 VPS35L VPS36 VPS4B VPS50 VRK1 VTA1 VWA5A WARS1 WDHD1 WDR1 WDR18 WDR26 WDR4 WDR44 WDR70 WDR75 WDR77 WNT7A WRN XAB2 XPNPEP1 XPO1 XPO7 XRCC4 XRCC5 XRCC6 XYLB YARS1 YBX2 YOD1 YTHDF1 YWHAB YWHAE YWHAG YWHAQ YWHAZ ZC3H15 ZC3H18 ZC3HC1 ZNF10 ZNF277 ZNF292 ZNF706 ZNG1B ZNHIT3 ZP3 ZPR1 ZRANB2 ZW10 ZWILCH ZYX
